Paper: PMC13785770
Gene lists read by software from the paper's tables and supplementary files (Rummagene). Names were converted to human gene symbols, whatever the organism studied; row order is not kept.

Column: v1.xml-Table_3-Gene
Genes (9): RAD51C, CHEK2, MLH1, BRCA1, ATM, PALB2, SDHB, PMS2, BRCA2

Column: HUMU-2026-6594805-s001.xlsx-Supplementary_Table_S3-Supplementary_Table_S3_P_LP_Variants_Identified
Genes (29): PALB2, BRCA1, RAD51C, NF1, MSH6, HOXB13, BRCA2, SDHD, BRIP1, CHEK2, MLH1, NBN, PTEN, ATM, CASR, CDKN2A, SDHAF2, MUTYH, PMS2, MEN1, BARD1, APC, TP53, RAD51D, MSH3, CDH1, POT1, NTHL1, MSH2
